Gene lists read by software from the paper's tables and supplementary files (Rummagene). Names were converted to human gene symbols, whatever the organism studied; row order is not kept.

Genes (66): UBTF SDR16C5 R3HDM2 AIPL1 CNGA1 RWDD3 PDS5A PELI1 SRP9 PROK2 ACSF3 UBE3D PMFBP1 DNAJC22 FAM117B ATP23 HNF4G PTPRG RIC8B PPM1K OSGIN1 CCNG1 SPRED2 PTPRR MOXD1 ZNF423 CPVL DROSHA ARL15 PITX1 HOGA1 GABRB1 ZNF804B C1D BTBD3 TLR4 SH3GL2 IRX3 EXD1 CNIH3 FUBP1 NUP93 ETAA1 SYN3 SLCO3A1 TLR6 ETV1 ISL1 GREM1 AHCTF1 CNTN6 SLC6A15 PKP2 CHUK RERG SUB1 NEUROD6 SALL1 CES1 ADGRL3 GPT2 KLF7 PRKCE GABPB1 GABRA2 UBAP2L
Column: 12711_2017_358_MOESM15_ESM.xlsx-di_sig_all_breeds_1e_06_NCBI5_2-Mo_7_March_Bos_taurus_Genome_5_2_Assembly_Bos_taurus_UMD_3_1-Primary_Assembly
Caption: were considered in the same group (see Additional file 14: Figure S10, Additional file **15**)  Additional file 15: Table S7. Genomic coordinates (chromosome and start– and end–position) of all significant windows, the population for which d i was calculated, and genes within this region

Genes (65): PNO1 TMEM63A ARHGAP11A STX7 COBL FBXL18 WSCD1 GRID2 MTERF2 FAM174A SCCPDH EIF4E3 CSRP3 PCDH7 ABCG2 TROAP STEAP1 ADAM17 ERBIN ADCY1 ABCC11 AKAP13 MEIS1 DR1 MACROH2A1 RARRES1 IRX5 ATP10D CREB1 SLC12A3 AEBP2 KERA CREB5 SLC4A1 ARHGDIB DNAH7 MT1E BLOC1S2 DNAAF10 COXFA4L2 WDR12 LRRIQ1 CHRNA3 SLC38A8 KCNMB4 TOX3 PGM3 FST HMMR GHRHR ALG14 CNTLN MMS19 NADSYN1 MIS12 RHOH TXNL4B SLC27A2 TXK PENK TMEM156 AFTPH PARP8 YARS2 OIP5
Column: 12711_2017_358_MOESM15_ESM.xlsx-di_sig_all_breeds_1e_06_NCBI5_2-Unnamed_14

Genes (68): ATP6V1E2 SCLT1 ITPKB JAZF1 ABCC11 FAM110B NUSAP1 ANKRD11 HMOX1 SERTAD2 NETO2 CORIN RAMP3 ZFHX4 TECRL CNN3 METTL21A KLHL5 CNEP1R1 EXOC5 USP33 RWDD2A WSCD1 MET MAT2B PKD2L1 ATP8B4 LBR ALX1 PNO1 RUNDC3A STEAP2 TIFAB AVIL FGF12 MBTPS1 SHMT2 MT1E GJD2 PPP3R1 DNM1L EBAG9 PKD2 NLN TEC ZDHHC16 ERP27 GRXCR2 CARF FHIT LUM GFM1 CRY1 HCN1 TAAR9 KLHL25 AQP1 HP PLEKHA5 STK17B IAH1 PAQR3 DERL2 LEFTY2 KLF3 HERPUD1 ST8SIA4 ZDHHC13
Column: 12711_2017_358_MOESM15_ESM.xlsx-di_sig_all_breeds_1e_06_NCBI5_2-Unnamed_15

Genes (59): DTWD1 RASSF9 PYCR2 RHOQ TAX1BP1 WDR19 NEUROG1 ME1 CHRNA9 LRRC47 BICD1 IRX6 MRPS30 SLC25A39 CNRIP1 MGP DCN SLC44A3 HECW2 PRELID2 PPP3R1 MOCS2 DHX33 MT2A ECHDC1 GTPBP10 PRPH CCDC50 EXOSC1 MON2 BNC2 HEATR3 MRGPRX2 GABRA4 STEAP1 ENAH ITFG1 LXN CENPN NLRC5 NDUFAF1 JADE1 AP5M1 ACTC1 TLR10 SYBU NAA11 MCM5 TSFM ZZZ3 CPSF3 CAV1 NXPH4 SPP1 FASTKD4 SGTB HSDL1 DHODH PSEN2
Column: 12711_2017_358_MOESM15_ESM.xlsx-di_sig_all_breeds_1e_06_NCBI5_2-Unnamed_16

Genes (46): DNAAF1 PKD1L3 EEF1AKMT3 GRN SRP9 RTF1 PLEK ITGA2 AQR WNT8B C1QBP FGD4 CNGA1 GK2 PHKB BTG1 ART4 RASD2 MT3 OSBPL5 CNOT2 MLF1 UBXN2B RNF146 SLC1A4 MMP2 TLR6 NACAD COQ8A STEAP2 PEX2 CNRIP1 PIGF FOXP1 AK5 LRRC32 PGAM1 LONP2 ITGB1BP1 NAA30 HUS1 INMT RBM47 CCDC18 IBSP NTS
Column: 12711_2017_358_MOESM15_ESM.xlsx-di_sig_all_breeds_1e_06_NCBI5_2-Unnamed_17

Genes (59): METTL1 BICD1 SEC31B TNS3 CEP68 IST1 TUBA1C MT4 GABRB1 EPHA5 CCDC27 LPCAT2 NSUN7 PSME3IP1 MIS12 CNST ADCY7 PRSS35 ITPKA CRIPT GTPBP10 PKHD1L1 EPHX1 LARGE1 RRP12 ASAP2 CCM2 TMED5 CDC42BPA RSRC1 USP15 CXCL14 ITGA1 RSPO3 NBEAL1 PTPN5 NIPAL1 STX17 PIGK CRHR2 F3 CAV2 CCNYL1 HIBADH CAPZA3 SH3RF2 RPAIN MB SIAH1 TNFRSF10A PLEK SLAIN2 KLB TAF1C FBXO48 HCN1 FGF7 TLR1 GTF3C3
Column: 12711_2017_358_MOESM15_ESM.xlsx-di_sig_all_breeds_1e_06_NCBI5_2-Unnamed_18

Genes (43): ITGA2B RPL9 SDCBP DERL2 ANTXR2 PLCZ1 EVX1 PELO SLC35F4 CYP20A1 NDUFB8 BBS2 MTF2 WRAP73 TMEM63A ABCD3 BRD7 FZD5 APBB2 N4BP1 ABTB3 TFB2M VMA22 DPH6 NUP88 GOLPH3 FRAT2 CYP27B1 ADAD2 TUBA1A SLC10A4 TSKU APLF PKHD1L1 TXK CARS1 RAB1A ZNF821 FBXO48 HUS1 GALK2 SNAP91 CDK10
Column: 12711_2017_358_MOESM15_ESM.xlsx-di_sig_all_breeds_1e_06_NCBI5_2-Unnamed_19

Genes (53): RPAP1 ACTR2 GABRB1 SOCS5 GPATCH8 H3-3B DHX33 PLEKHM3 NAP1L4 RPL7A NSMAF PLEKHG7 RSRC1 TMEM156 TEC FRAT1 TRIM23 ABI2 IL9R LARS1 ZNF423 OSBPL3 SLC6A2 SMYD3 NKD1 MARCHF9 HIF1AN LIAS STAT6 TMEM86A MITF PGAP1 PDZD2 KCNG4 ENY2 OGFOD1 PWP1 APOL6 ST6GALNAC5 ACER3 TES TPRG1L IL9 LAP3 MGAT4C TNS3 FGF10 ZAR1 AHCTF1 MBOAT2 GGCT APLF LEFTY2
Column: 12711_2017_358_MOESM15_ESM.xlsx-di_sig_all_breeds_1e_06_NCBI5_2-Unnamed_20

Genes (46): KIF26B NUDT21 NOD1 RAB3IP CDK4 RBFOX2 PPWD1 CRYGA WFDC1 SPRED2 H2AJ PROKR1 PGRMC2 RBM27 EEA1 POLR3K NUDCD1 HOXA10 NAB2 SPTY2D1 ARHGAP19 RPL5 KLHL5 FZD2 EID1 TUBA1B MEGF6 MYO1G FRYL ACBD3 C1QBP COMMD8 PRDM4 PYCR2 SHOX2 CHMP1A SNX20 PHLDA2 RABEP1 TYRO3 UCHL1 ATXN1L TOX UGDH RSPRY1 MED28
Column: 12711_2017_358_MOESM15_ESM.xlsx-di_sig_all_breeds_1e_06_NCBI5_2-Unnamed_21

Genes (34): TSPAN31 ATP2C2 OCIAD2 UEVLD SLC67A1 SPG7 RPAIN TRHR ASCL4 ATP10D SCCPDH MIXL1 CENPK ARHGAP25 AMN1 MCFD2 NOD1 WDR19 TFEC PROKR1 NEMP1 NOD2 LIMCH1 SNRNP25 RPS15A GSDME POU4F3 AMFR ACTR10 ARL2BP ABCC11 CD28 BEST3 LECT2
Column: 12711_2017_358_MOESM15_ESM.xlsx-di_sig_all_breeds_1e_06_NCBI5_2-Unnamed_22

Genes (35): UBE2K H2AZ2 ID2 ARHGEF16 CCDC43 ADAMTS6 SLAIN2 AGAP2 NUP88 CYLD TMEM74 DRC8 GUCY2C LRRC10 ARHGAP25 DROSHA CRYGD CNEP1R1 ABCC11 MYO1A TTC7A EVI5 CTLA4 GNAO1 PLLP CES1 CORIN B3GNT6 RPL13 BMP10 CDKN1C ZFP3 PIK3C2G RHBDF1 HOXA9
Column: 12711_2017_358_MOESM15_ESM.xlsx-di_sig_all_breeds_1e_06_NCBI5_2-Unnamed_23

Genes (35): PPIA MGA CRYGC ICOS DHH GFI1 TRMT11 DBF4B SHC4 AP1G1 TAC3 CIAPIN1 PLBD1 KLB OS9 CCT2 HEATR3 MPG KIF1C PDS5A PSMA3 BPIFC DENND5B PRDM16 TSG101 CPNE7 SEMA4G CES5A BMP10 CUTC KCNQ1 CDH6 HOXA7 COTL1 SLC10A4
Column: 12711_2017_358_MOESM15_ESM.xlsx-di_sig_all_breeds_1e_06_NCBI5_2-Unnamed_24

Genes (39): PARP1 RHEBL1 ZAR1 DPEP1 MRPL43 GKN2 RPAP2 COQ9 FBXO7 RABEP1 HINT3 N4BP2 FRS2 PHLPP2 H3-3B SMAD5 DCAF16 ECHDC1 CWC27 CNGA1 ZMIZ2 CRYGB ADAM11 LDHC KLHL36 INCA1 EMC2 TSPAN32 ACTRT2 ARID4A TMEM33 ZBTB39 GABRB3 ZNRF2 CAPN5 LONP2 CWH43 ABCC2 RPL9
Column: 12711_2017_358_MOESM15_ESM.xlsx-di_sig_all_breeds_1e_06_NCBI5_2-Unnamed_25

Genes (31): GKN2 FRYL GKN1 LIAS NCOA7 GABRA5 HOXA5 ACKR5 NCAPG RNF146 DCUN1D4 SIAH1 CHMP1A CNST USP10 RHOH SYN3 GJC1 DNMBP OGDH EIF3E MAPKBP1 ASCL2 MARVELD3 NIPAL1 TRPC7 OMP GLMN ACBD3 RPL15 SINHCAF
Column: 12711_2017_358_MOESM15_ESM.xlsx-di_sig_all_breeds_1e_06_NCBI5_2-Unnamed_26

Genes (34): ATF7IP RSPO2 LCORL CAPRIN2 GABRG3 OCIAD2 SPAG7 TTC34 TAT POLR2C HOXA3 TFB2M TIMP3 HIGD1B MYO7A LZTS2 ANTXR1 CDK10 TMED4 ZFP3 GKN1 MIXL1 LRRC66 JMJD7 LDHA CPN1 B4GALNT1 RSPO3 TH CRYGA UGDH NUP93 N4BP1 CRISPLD2
Column: 12711_2017_358_MOESM15_ESM.xlsx-di_sig_all_breeds_1e_06_NCBI5_2-Unnamed_27

Genes (26): HOXA4 YEATS4 GFPT1 DOK4 INS ENO3 CHRNA9 DDX56 CHRNA3 MMEL1 ANTXR1 CHST4 KIF1C EPCAM HBZ SGCB PRKAG1 JMJD7-PLA2G4B LYLDT1 EFTUD2 BTBD8 SPOCK1 PDZD7 GTF2H1 SPATA2L SMYD3
Column: 12711_2017_358_MOESM15_ESM.xlsx-di_sig_all_breeds_1e_06_NCBI5_2-Unnamed_28

Genes (22): HPS5 GRIN2B ZDHHC7 ARHGEF25 MSH2 MFSD8 PFN1 NFU1 IGF2 UBE2K SFXN3 B3GNT6 HOXA2 FBN1 SLC12A3 INCA1 ZNF19 DDN PLEKHA8 ITPKB NPC1L1 RBM47
Column: 12711_2017_358_MOESM15_ESM.xlsx-di_sig_all_breeds_1e_06_NCBI5_2-Unnamed_29

Genes (29): CCL22 HES5 RNF167 HERPUD1 EPHX4 KCNK12 HBM NUDCD3 AAK1 ZNF276 PDS5A WNT1 ERLIN1 ZNF23 DNAAF19 GDPD4 CWH43 HOXA1 SPATA18 IDH1 PARP1 TAAR5 KAZALD1 DTX3 NSUN7 PLK4 EHD4 FKBP14 PSEN2
Column: 12711_2017_358_MOESM15_ESM.xlsx-di_sig_all_breeds_1e_06_NCBI5_2-Unnamed_30

Genes (18): WNT10B SLC25A11 PIP4K2C SCN2A FANCA PIKFYVE SCRN1 BRDT DCUN1D4 TLX1 PANK4 CHUK COQ8A APBB2 NLRC5 PLA2G4E SPAG7 RDH16
Column: 12711_2017_358_MOESM15_ESM.xlsx-di_sig_all_breeds_1e_06_NCBI5_2-Unnamed_31

Genes (26): PLCH2 ANXA4 OCIAD1 CDC42BPA MRPL23 WIPF3 RPL7A CCL17 ENO3 TGFBR3 ANO3 GP1BA KIF5A LARGE1 LBX1 SAA1 ARF3 ZNF641 CWF19L1 MSH6 LRRC66 GFAP HBA1 CAMK2B SPIRE2 PLA2G4D
Column: 12711_2017_358_MOESM15_ESM.xlsx-di_sig_all_breeds_1e_06_NCBI5_2-Unnamed_32

Genes (22): PTH2R BTRC TNNT3 SDR9C7 MUC15 DCTN2 BLOC1S2 HBQ1 TCF25 KIF18B FKBP11 TAAR2 FBXO11 PLA2G4F PEX10 SGCB GMCL1 CHRNE PFN1 PSME3IP1 PRR15 USP46
Column: 12711_2017_358_MOESM15_ESM.xlsx-di_sig_all_breeds_1e_06_NCBI5_2-Unnamed_33

Genes (16): SLC5A12 C1QL1 AHCTF1 GCK CALB2 RNF167 PKD2L1 ITPKB VPS39 DRC2 MC1R RER1 SAA4 TAAR1 SNRNP27 H1-7
Column: 12711_2017_358_MOESM15_ESM.xlsx-di_sig_all_breeds_1e_06_NCBI5_2-Unnamed_34

Genes (20): DDIT3 MYL7 POLL MINK1 CMTR2 LUC7L VNN1 SLC25A11 MORN1 CCDC102A DCAKD TMEM87A LSP1 CHN2 CENPN RASL11B EMC8 RND1 TUBB3 MXD1
Column: 12711_2017_358_MOESM15_ESM.xlsx-di_sig_all_breeds_1e_06_NCBI5_2-Unnamed_35

Genes (16): RSPRY1 SCCPDH SKI TNNI2 POLD2 PLD2 WNT8B NMT1 FAM234A GANC GP1BA SCFD2 ADGRG5 DPCD HSD17B6 DDX23
Column: 12711_2017_358_MOESM15_ESM.xlsx-di_sig_all_breeds_1e_06_NCBI5_2-Unnamed_36

Genes (17): PSMB6 APOL3 ARL2BP PRIM1 DEF8 CAPN3 ADGRG1 PCBP1 RGS11 AEBP1 CACNB3 FBXW4 VNN2 HYDIN PLCD3 SEC31B CHRNE
Column: 12711_2017_358_MOESM15_ESM.xlsx-di_sig_all_breeds_1e_06_NCBI5_2-Unnamed_37

Genes (14): BLVRA LRRC57 GLI1 RPS12 PRKCZ IRF8 MINK1 DRC7 HIF1AN TM4SF5 NPM3 CIAPIN1 HEXIM1 PDIA2
Column: 12711_2017_358_MOESM15_ESM.xlsx-di_sig_all_breeds_1e_06_NCBI5_2-Unnamed_39

Genes (17): SNAP23 ZMYND15 OGA POP4 AXIN1 LYZ PLD2 HEXIM2 GABRD COQ9 PTGES3 INHBE KATNB1 HECW1 DBNDD1 CCNT1 APOL3
Column: 12711_2017_358_MOESM15_ESM.xlsx-di_sig_all_breeds_1e_06_NCBI5_2-Unnamed_40

Genes (14): DOK4 KRTAP5-6 PPRC1 HAUS2 PFKM BAZ2A SPMIP8 TM4SF5 STAC3 FOXRED2 MAP3K14 SHCBP1 SEMA4G NME4
Column: 12711_2017_358_MOESM15_ESM.xlsx-di_sig_all_breeds_1e_06_NCBI5_2-Unnamed_43

Genes (15): PELP1 EIF3D NOLC1 ZMYND15 GNB1 SENP1 ZNF319 RBMS2 MRPL43 LALBA DUSP8 ARHGAP27 STARD9 COXFA4L2 DECR2
Column: 12711_2017_358_MOESM15_ESM.xlsx-di_sig_all_breeds_1e_06_NCBI5_2-Unnamed_44

Genes (10): CDAN1 CCL22 RAB11FIP3 TCF21 NADK CXCL16 GLS2 VPS35 COL2A1 SHMT2
Column: 12711_2017_358_MOESM15_ESM.xlsx-di_sig_all_breeds_1e_06_NCBI5_2-Unnamed_45

Genes (13): CAPN15 TBPL1 SPRYD4 MED11 TMEM106C TTBK2 ORC6 BRSK2 MMP15 CACNG2 NXPH4 ALOX15 LZTS2
Column: 12711_2017_358_MOESM15_ESM.xlsx-di_sig_all_breeds_1e_06_NCBI5_2-Unnamed_46

Genes (9): PDZD7 CFAP20 RDM1 MIP ELOVL3 CCL17 SLC2A12 MYLK3 CDK11B
Column: 12711_2017_358_MOESM15_ESM.xlsx-di_sig_all_breeds_1e_06_NCBI5_2-Unnamed_47

Genes (9): SFXN3 PIGQ CSNK2A2 UBR1 TIMELESS PELP1 LYZL6 PITX3 VDR
Column: 12711_2017_358_MOESM15_ESM.xlsx-di_sig_all_breeds_1e_06_NCBI5_2-Unnamed_48

Genes (12): SLC48A1 CCNDBP1 WFIKKN1 PRSS54 GOSR2 TLX1 ALOX15 STAT6 CCDC102A RNASEK MIB2 HPS6
Column: 12711_2017_358_MOESM15_ESM.xlsx-di_sig_all_breeds_1e_06_NCBI5_2-Unnamed_50

Genes (9): NAB2 GPT2 GINS3 SSU72 EPB42 ADGRG5 WNT9B RAPGEF3 LBX1
Column: 12711_2017_358_MOESM15_ESM.xlsx-di_sig_all_breeds_1e_06_NCBI5_2-Unnamed_51

Genes (9): GBF1 ALOX12 RHOT2 NSF IL23A RPAP3 MYO1A SETD6 ATAD3B
Column: 12711_2017_358_MOESM15_ESM.xlsx-di_sig_all_breeds_1e_06_NCBI5_2-Unnamed_53

Genes (7): TAC3 NETO2 BCL6B ARF4 RNASEK CNOT1 VWA1
Column: 12711_2017_358_MOESM15_ESM.xlsx-di_sig_all_breeds_1e_06_NCBI5_2-Unnamed_54

Genes (7): ZBTB39 ITFG1 CRHR1 SLC16A13 STUB1 TMEM278 PAN2
Column: 12711_2017_358_MOESM15_ESM.xlsx-di_sig_all_breeds_1e_06_NCBI5_2-Unnamed_55

Genes (6): ACKR5 CNPY2 PHKB PCED1B SLC16A11 JMJD8
Column: 12711_2017_358_MOESM15_ESM.xlsx-di_sig_all_breeds_1e_06_NCBI5_2-Unnamed_56

Genes (6): CCNL2 VWA5A COQ10A FBXL16 BCL6B ASGR2
Column: 12711_2017_358_MOESM15_ESM.xlsx-di_sig_all_breeds_1e_06_NCBI5_2-Unnamed_58

Genes (5): AURKAIP1 SLC16A13 ANKRD52 ASGR1 METRN
Column: 12711_2017_358_MOESM15_ESM.xlsx-di_sig_all_breeds_1e_06_NCBI5_2-Unnamed_59

Genes (6): ACADVL CCDC78 DVL1 SLC39A5 LYLDT1 RDH16
Column: 12711_2017_358_MOESM15_ESM.xlsx-di_sig_all_breeds_1e_06_NCBI5_2-Unnamed_61

Genes (5): SDR9C7 ASGR1 RNF41 DVL2 CIAO3
Column: 12711_2017_358_MOESM15_ESM.xlsx-di_sig_all_breeds_1e_06_NCBI5_2-Unnamed_63

Genes (5): MYL6B H1-7 CHTF18 PRIM1 DVL2
Column: 12711_2017_358_MOESM15_ESM.xlsx-di_sig_all_breeds_1e_06_NCBI5_2-Unnamed_67

Genes (5): NACA PHF23 GNG13 CLDN7 ESYT1
Column: 12711_2017_358_MOESM15_ESM.xlsx-di_sig_all_breeds_1e_06_NCBI5_2-Unnamed_68

Genes (5): YBX2 SOX8 CTDNEP1 PA2G4 PTGES3
Column: 12711_2017_358_MOESM15_ESM.xlsx-di_sig_all_breeds_1e_06_NCBI5_2-Unnamed_70

Genes (5): IKZF4 SLC2A4 BAZ2A NEURL4 TEKT4
Column: 12711_2017_358_MOESM15_ESM.xlsx-di_sig_all_breeds_1e_06_NCBI5_2-Unnamed_73

Genes (5): ACAP1 EIF5A RAB5B ASB8 GLS2
Column: 12711_2017_358_MOESM15_ESM.xlsx-di_sig_all_breeds_1e_06_NCBI5_2-Unnamed_75

Genes (5): CDK2 SPRYD4 GPS2 PFKM KCTD11
Column: 12711_2017_358_MOESM15_ESM.xlsx-di_sig_all_breeds_1e_06_NCBI5_2-Unnamed_76

Genes (6): SENP1 PMEL TMEM225 NEURL4 MIP TMEM95
Column: 12711_2017_358_MOESM15_ESM.xlsx-di_sig_all_breeds_1e_06_NCBI5_2-Unnamed_77

Genes (62): MDFIC FGF10 OPRK1 ABCC12 MFSD1 CWH43 BNC2 CCDC185 ZNF326 GABRB1 MYH9 FAM13A SNRPF SCAF11 PAX2 UBE2K MRPS35 KLHL35 MTF2 KCNQ1 TNS3 RSPO3 APBB2 ANKRD11 SOCS2 GRIN2B CALM2 DGKB ACBD4 MGAT4C CDH9 CNEP1R1 VAMP3 SKAP2 CNTN4 DUSP10 HCN1 FGF12 ALG10 ABCC2 GTF2H1 CDH13 FOXP1 CPO TEC CHAC1 ATP10B SLC38A4 ERBB4 SREK1 A2M MARK1 JPH3 RGMA PRDM8 EYA4 ME1 FMN1 GFPT1 TCF3 DYRK2 GNAO1
Column: 12711_2017_358_MOESM15_ESM.xlsx-di_sig_all_breeds_1e_06_anor104-Bos_taurus_Genome_Annotation_Release_104

Genes (52): PCDH7 ADCY7 RAMP3 SAA2 YARS2 ZAR1 MEGF9 CA5A BMP3 DENND5B SGCB MIA3 ARHGAP26 SPG7 SLC38A1 MMP2 MAP6 GREM1 ERBIN ERLIN1 SIAH1 LRRC8D TSSC4 C1D ANO6 SLC2A12 SNRPG CENPW LTA4H AGMO MIS12 SNX10 HERC3 PPP1R3A CORIN SPATA32 CREB5 CHP1 AKTIP IKZF2 MITF TYW5 POLR3K LYPLA1 PAIP1 FAM234B ARAP2 LXN PHC1 TLR10 GABRA1 CTDSP2
Column: 12711_2017_358_MOESM15_ESM.xlsx-di_sig_all_breeds_1e_06_anor104-Unnamed_16

Genes (53): ELK3 CEP152 CHL1 NUP93 MSH2 DEGS1 NKD1 DHX33 PIGY GMCL1 BANP RHOH ABCC12 GPRC5D CEP290 PSMA3 GMNC MEOX2 GFI1 CWF19L1 CCDC171 ARID2 SGK1 PRDM14 MLYCD CAPNS2 SPAG16 RSRC1 PLXNC1 DBX2 DNAAF10 RHBDF1 DTHD1 FAM114A1 HNRNPA2B1 ARHGAP26 SPATA18 UBE2N CACNG2 SAA4 CAPN14 FASTKD4 PDZD7 AIDA MOGAT2 BROX FGF10 MCPH1 OIP5 CPNE7 SMTNL2 DNAJC11 AVIL
Column: 12711_2017_358_MOESM15_ESM.xlsx-di_sig_all_breeds_1e_06_anor104-Unnamed_18

Genes (48): NVL ANGPT2 FGD4 KLF16 NFE2L3 ZNF469 SNRNP27 NUSAP1 NCOA2 FAM177B DPEP1 MTCL3 TMTC3 NR3C1 LRRC8C GPRC5A MPG ARHGAP27 SINHCAF LARP1B ABCC11 TSPAN32 NACAD NELL2 BROX CCL28 C1QBP BMAL2 CTDSP2 TSFM TRMT11 PNO1 DUSP10 SFXN3 THAP3 PARP8 SNX20 H3C13 DAB2IP PYURF SGTB SLC6A2 RPAP2 KCNK12 FBXW2 IGFBP3 PSIP1 BLOC1S2
Column: 12711_2017_358_MOESM15_ESM.xlsx-di_sig_all_breeds_1e_06_anor104-Unnamed_19

Genes (47): CDK17 TOMM20L KLHL21 SLC12A3 METTL1 ABHD17A CAPN13 OCIAD1 RASGEF1B CHRNA9 ETAA1 PLEKHM1 NNT NCOA7 MFAP5 KCTD18 TMEM117 XAF1 HBZ KAZALD1 DISP1 AVIL HHIPL2 ANO6 DDX47 JAZF1 MED21 NIM1K LONP2 SHOX2 FTO RTF1 ECHDC1 SOCS2 NUP88 ADCY1 TRAPPC13 ASPRV1 SPATA33 CNGA1 KLHL5 NECAB2 TH SOX17 CYLD HERC6 ABHD18
Column: 12711_2017_358_MOESM15_ESM.xlsx-di_sig_all_breeds_1e_06_anor104-Unnamed_21

Genes (44): APOLD1 TM7SF3 ADAT3 SALL1 TRIM23 TRAM1 PMFBP1 TMCC3 USP46 CFAP54 MOGAT2 RNF146 TIMM9 SLC38A8 ZBTB35 PPM1K ZBTB48 BTBD8 CYP27B1 IL1RAP CNRIP1 ITPKA LRRC8B ZC3H18 GJD2 CBLN1 TSFM CRADD INS VEPH1 CAPRIN2 RESF1 CNIH4 IFT27 RAMP3 SGO2 NIPAL1 SIAH1 TLR5 TTC39B OCIAD2 CDK10 CREB1 WDR19
Column: 12711_2017_358_MOESM15_ESM.xlsx-di_sig_all_breeds_1e_06_anor104-Unnamed_22

Genes (51): CWH43 AOX1 IL17C WDR26 TLR5 MBTPS1 SUSD4 CDKN1B TMEM207 TAS1R1 NEDD1 RSPO3 AGPAT5 DHX38 ABCG2 MYO1G SLC13A5 LTK KIAA0586 TAX1BP1 TMEM33 PSMD5 OR8D4 ST8SIA2 RABEP1 HELB HEY2 SCD MFSD8 AICDA LACTB2 HERPUD1 EEF1AKMT3 MSH6 MARCHF9 GLI3 ACTC1 METTL21A RFC1 SCAMP4 RP1 N4BP1 TLX1 FGFR1OP2 PPWD1 LCLAT1 PTX3 CES1 RBM47 IGF2 DUT
Column: 12711_2017_358_MOESM15_ESM.xlsx-di_sig_all_breeds_1e_06_anor104-Unnamed_23

Genes (38): KCTD16 ZNF232 UGDH KIAA0753 ADAD2 TMEM68 BRDT PLXNC1 OS9 TP53BP2 HBQ1 NLRC5 EYA1 PROKR1 NR2C1 GBP6 DPPA3 PKD1L3 MYEF2 PPIA TRAF1 CDK4 SNAI3 TIA1 ESPN YPEL5 FANCA TMBIM4 SOWAHA GOSR2 HIF1AN LEKR1 UBE3A SGCB IRX3 APBB2 MGA MT1A
Column: 12711_2017_358_MOESM15_ESM.xlsx-di_sig_all_breeds_1e_06_anor104-Unnamed_27

Genes (36): SPATA18 CEP83 SLC10A4 IBSP RNF166 UBE2K ITPR2 MYO1G NANOGNB WFDC1 OGDH SCFD2 FGD6 UCHL1 BEND4 ATP10A PITPNM3 GDF9 CENPW RNF217 BORCS5 SV2B DGAT2 PCYOX1 KIF1C TCF25 CCDC152 ZNF821 DNAH14 AGAP2 WNT3 C5 CWC27 MT1E FBXO28 BMP10
Column: 12711_2017_358_MOESM15_ESM.xlsx-di_sig_all_breeds_1e_06_anor104-Unnamed_29

Genes (33): MANSC1 DEGS1 FIP1L1 OS9 LUC7L ALDH8A1 INCA1 TNNT3 UVRAG LYN DPH6 ATP2C2 UQCRQ PURB LBR ZAR1 GBP2 PDS5A MAPKBP1 PIP4K2C NANOG MT2A INTU HMGA2 HOXA13 VEZT CIMIP4 ITPR2 PIEZO1 TMED4 PAX2 SNRPG FOXN2
Column: 12711_2017_358_MOESM15_ESM.xlsx-di_sig_all_breeds_1e_06_anor104-Unnamed_30

Genes (31): PPP1R21 ALK JMJD7 DTX3 GHR SLF2 HBS1L SEMA6D EHD3 POLL RPS20 PRR33 CPNE2 SLC2A3 LEAP2 FAM234A DDX56 FRYL MT3 CDC7 NVL PIMREG TST ACOT7 WNT11 CNTRL AACS CAMTA2 B4GALNT1 ATXN1L NSF
Column: 12711_2017_358_MOESM15_ESM.xlsx-di_sig_all_breeds_1e_06_anor104-Unnamed_31

Genes (29): MRPL43 FBXW4 BBS2 GPR153 RAB14 ARHGDIG SPAG7 CRYGD KCTD17 USP46 PLAG1 SHISAL2B SHISA3 PIP4K2C GTF2A1L CDT1 GKN1 PPIA OSBPL3 BHLHE41 TCF25 PSME3IP1 ENAH NPC1L1 IRX5 SPTBN5 TNNI2 DHX37 HOXA11
Column: 12711_2017_358_MOESM15_ESM.xlsx-di_sig_all_breeds_1e_06_anor104-Unnamed_33

Genes (34): RGS7BP LHCGR CNIH4 ATP8A1 SYT8 AP1G1 ENO3 CRHR1 CHCHD7 EHD4 METAP2 CRYGC GPR135 HOXA10 APRT BCL2L14 ANTXR1 DTX3 PDIA2 FOXJ2 GALNT14 GSN TMPRSS6 OGFOD1 NUDCD3 HES3 ZCCHC10 THAP12 RSPRY1 AHI1 COTL1 ZMIZ2 MC1R WSCD1
Column: 12711_2017_358_MOESM15_ESM.xlsx-di_sig_all_breeds_1e_06_anor104-Unnamed_34

Genes (32): USP44 AXIN1 KLHL36 SPPL2C LAP3 PLA2G4E TUBB3 WDR26 CAPN13 KIF5A RASSF8 CTSD L3HYPDH ICMT OCIAD1 RNF180 SDR16C5 GSDME NUDT21 IL2RB ARL2BP PHOX2B PFN1 GBP4 RHOH STOM LZTS2 GALNS OGDH ARHGEF25 C3AR1 CRYGB
Column: 12711_2017_358_MOESM15_ESM.xlsx-di_sig_all_breeds_1e_06_anor104-Unnamed_35

Genes (27): LCLAT1 LMNTD1 PABPN1L SFXN3 FAM184B CRLF2 CLEC4A RPL22 CWH43 HOXA7 MRPL28 USP10 YKT6 PENK GNAO1 SLC25A11 DCDC2C HSPA4 NPM3 CHIC2 CCDC175 GRXCR1 MAPT C1QTNF6 NLRP1 PLA2G4F CNIH3
Column: 12711_2017_358_MOESM15_ESM.xlsx-di_sig_all_breeds_1e_06_anor104-Unnamed_37

Genes (21): RTN1 MUC6 HOXA6 OR10S1 CHRNA9 SSTR3 VPS39 PGAP6 OGA CHD5 GBP6 GP1BA GCK CRISPLD2 MBD6 KIF5A MUCL1 KANSL1 FSTL4 OR9K2 CBFA2T3
Column: 12711_2017_358_MOESM15_ESM.xlsx-di_sig_all_breeds_1e_06_anor104-Unnamed_38

Genes (23): HOXA5 CCL22 NCAPG LBH NME4 ALLC CHRNE TMEM87A MYL7 DCTN2 KCNAB2 DDIT3 IDH1 AP2A2 ACSF3 CES5A MIS12 RASL11B LRRC32 KAZALD1 KCNIP2 CLEC6A DBNDD1
Column: 12711_2017_358_MOESM15_ESM.xlsx-di_sig_all_breeds_1e_06_anor104-Unnamed_39

Genes (18): SCFD2 COLEC11 DECR2 NPHP4 RAC2 CX3CL1 RBM47 CLEC4D CDC27 GANC POLD2 CDH15 HOXA3 DRC4 DERL2 DCAF16 PIKFYVE UBC
Column: 12711_2017_358_MOESM15_ESM.xlsx-di_sig_all_breeds_1e_06_anor104-Unnamed_40

Genes (17): CLEC4E HPS6 DHX33 MBD6 CHID1 SCARB1 SLC22A31 HOXA4 TLX1 TSKU ZNF705A MINK1 AEBP1 CAPN3 CCL17 LCORL RPS7
Column: 12711_2017_358_MOESM15_ESM.xlsx-di_sig_all_breeds_1e_06_anor104-Unnamed_41

Genes (16): MYL4 ANKRD11 LBX1 DDIT3 ARHGAP9 VDAC1 PTH2R TSPAN4 PLD2 RNASEH1 HOXA2 CIAPIN1 C1QBP ZDHHC7 CYTH4 RAB11FIP3
Column: 12711_2017_358_MOESM15_ESM.xlsx-di_sig_all_breeds_1e_06_anor104-Unnamed_42

Genes (16): ITGB3 HOXA1 MFNG PPRC1 CAPN15 POLR2C NEUROD4 ACER3 APBB2 NUP88 CIBAR2 GLTPD2 TRAPPC12 SNAP23 INHBE POLR2L
Column: 12711_2017_358_MOESM15_ESM.xlsx-di_sig_all_breeds_1e_06_anor104-Unnamed_44

Genes (14): BLVRA LRRC57 VMO1 EFCAB13 TESPA1 INHBC CARD10 CD151 PRR35 EIPR1 VPS35 NOLC1 ARHGAP9 DOK4
Column: 12711_2017_358_MOESM15_ESM.xlsx-di_sig_all_breeds_1e_06_anor104-Unnamed_45

Genes (15): TM4SF5 BTRC HAUS2 SLC12A3 NHLRC4 NTN4 USP18 ORC6 R3HDM2 SPG7 GLI1 TCF7 RABEP1 EFCAB3 COA1
Column: 12711_2017_358_MOESM15_ESM.xlsx-di_sig_all_breeds_1e_06_anor104-Unnamed_46

Genes (13): INHBC ELOVL3 STK17A CAPN5 CXCL16 CPNE7 STARD9 HERPUD1 ADGRG5 PPP2CA RAB40C SYT10 SNRPF
Column: 12711_2017_358_MOESM15_ESM.xlsx-di_sig_all_breeds_1e_06_anor104-Unnamed_48

Genes (11): PNPLA2 MYO7A PITX3 POLL MED11 WFIKKN1 CCDC38 CDAN1 R3HDM2 DPEP1 SCIMP
Column: 12711_2017_358_MOESM15_ESM.xlsx-di_sig_all_breeds_1e_06_anor104-Unnamed_49

Genes (12): ADGRG1 ZNF232 STAC3 CHMP1A GBF1 RPLP2 DPCD AMDHD1 PELP1 TTBK2 CDKL3 COXFA4L2
Column: 12711_2017_358_MOESM15_ESM.xlsx-di_sig_all_breeds_1e_06_anor104-Unnamed_50

Genes (10): ARRB2 HAL SHMT2 UBE2B PIDD1 FBXW4 ADGRG3 SPATA33 RHOT2 ZFP3
Column: 12711_2017_358_MOESM15_ESM.xlsx-di_sig_all_breeds_1e_06_anor104-Unnamed_51

Genes (12): DRD4 MCRIP2 NLRC5 NFKB2 GPT2 KIF1C XTBD1 VWA5A UBR1 DRC7 CDK10 LTA4H
Column: 12711_2017_358_MOESM15_ESM.xlsx-di_sig_all_breeds_1e_06_anor104-Unnamed_52

Genes (9): KATNB1 SHMT2 SPATA2L CAMTA2 LRP1 FGF8 ELK3 FBXL15 ALOX15
Column: 12711_2017_358_MOESM15_ESM.xlsx-di_sig_all_breeds_1e_06_anor104-Unnamed_54

Genes (9): SPAG7 CEND1 NXPH4 STAT6 CCNDBP1 ZNF276 CPNE2 OR8G5 OGA
Column: 12711_2017_358_MOESM15_ESM.xlsx-di_sig_all_breeds_1e_06_anor104-Unnamed_56

Genes (11): FANCA CNGB1 KCNIP2 NAB2 CDK17 EPB42 NETO2 WDR24 LRP1 ENO3 GATD1
Column: 12711_2017_358_MOESM15_ESM.xlsx-di_sig_all_breeds_1e_06_anor104-Unnamed_57

Genes (10): TALDO1 ITFG1 ALOX12 PFN1 SLC68A1 PSME3IP1 CFAP54 FBXL16 SPIRE2 SPMIP8
Column: 12711_2017_358_MOESM15_ESM.xlsx-di_sig_all_breeds_1e_06_anor104-Unnamed_58

Genes (9): WDR90 HPS6 RNF167 ACTR1A TCF25 PHKB RSPRY1 NEDD1 ZNF319
Column: 12711_2017_358_MOESM15_ESM.xlsx-di_sig_all_breeds_1e_06_anor104-Unnamed_59

Genes (7): RNASEK EPS8L2 NEMP1 SLC25A11 SUFU ARL2BP USB1
Column: 12711_2017_358_MOESM15_ESM.xlsx-di_sig_all_breeds_1e_06_anor104-Unnamed_60

Genes (7): MC1R HAGHL BCL6B MINK1 CCL22 PHRF1 ACKR5
Column: 12711_2017_358_MOESM15_ESM.xlsx-di_sig_all_breeds_1e_06_anor104-Unnamed_64

Genes (7): CSNK2A2 SLC16A13 CIAO3 PLD2 TUBB3 CX3CL1 MOB2
Column: 12711_2017_358_MOESM15_ESM.xlsx-di_sig_all_breeds_1e_06_anor104-Unnamed_65

Genes (7): CLEC10A MSLN GLTPD2 RASSF7 CIAPIN1 PRSS54 DEFB1
Column: 12711_2017_358_MOESM15_ESM.xlsx-di_sig_all_breeds_1e_06_anor104-Unnamed_67

Genes (6): VMO1 LMNTD2 COQ9 GINS3 ASGR2 RDH16
Column: 12711_2017_358_MOESM15_ESM.xlsx-di_sig_all_breeds_1e_06_anor104-Unnamed_68

Genes (5): POLR2C TM4SF5 TMEM80 RPUSD1 DBNDD1
Column: 12711_2017_358_MOESM15_ESM.xlsx-di_sig_all_breeds_1e_06_anor104-Unnamed_69

Genes (6): DRC4 NDRG4 CHTF18 DOK4 SDR9C7 ZMYND15
Column: 12711_2017_358_MOESM15_ESM.xlsx-di_sig_all_breeds_1e_06_anor104-Unnamed_70

Genes (5): DLG4 MED11 BRSK2 CNOT1 LMF1
Column: 12711_2017_358_MOESM15_ESM.xlsx-di_sig_all_breeds_1e_06_anor104-Unnamed_72

Genes (5): SOX8 PELP1 LMNTD2 ACADVL SHCBP1
Column: 12711_2017_358_MOESM15_ESM.xlsx-di_sig_all_breeds_1e_06_anor104-Unnamed_73

Genes (5): ALOX15 GABARAP MYLK3 TMEM225 NACA
Column: 12711_2017_358_MOESM15_ESM.xlsx-di_sig_all_breeds_1e_06_anor104-Unnamed_77

Genes (5): BCL6B MIP GNPTG B4GALNT4 ACAP1
Column: 12711_2017_358_MOESM15_ESM.xlsx-di_sig_all_breeds_1e_06_anor104-Unnamed_87

Genes (5): SLC16A13 KCTD11 IFITM3 TIMELESS UNKL
Column: 12711_2017_358_MOESM15_ESM.xlsx-di_sig_all_breeds_1e_06_anor104-Unnamed_88

Genes (5): ASGR2 CCDC154 NLGN2 MUC5AC STAT2
Column: 12711_2017_358_MOESM15_ESM.xlsx-di_sig_all_breeds_1e_06_anor104-Unnamed_91

Paper: PMC5674839
